Paper: PMC9886283 (part 178 of 238)
Gene lists read by software from the paper's tables and supplementary files (Rummagene). Names were converted to human gene symbols, whatever the organism studied; row order is not kept.

Column: Table1.XLSX-target_module_dn_symbol-Unnamed_135
Caption: Click here for additional data file
Genes (2460): ABCD4 ABCF1 ABCF3 ABHD11 ABHD17A ABHD8 ABI3BP ABTB2 ACACA ACADVL ACAN ACAT2 ACBD3 ACHE ACKR4 ACO1 ACOT8 ACOT9 ACP2 ACSF2 ACTL6B ACTMAP ACTN3 ACTR3 ACYP1 ADAM15 ADAM30 ADAMTS6 ADAMTSL2 ADCY6 ADCY8 ADGRB2 ADGRF5 ADH5 ADI1 ADISSP ADNP ADORA3 ADSS2 AFF4 AFTPH AGA AGBL5 AGFG1 AGFG2 AGPS AHCY AHDC1 AHSA1 AIMP2 AK1 AK2 AK5 AKAP17A AKAP3 AKAP5 AKIRIN1 AKR1A1 AKR7A2 AKT3 ALAD ALDH1A2 ALDH1B1 ALDH3A2 ALDH3B1 ALDH7A1 ALDOA ALG3 ALG5 ALG6 ALKBH4 ALOX15B ALPL AMBRA1 AMD1 AMIGO2 AMOT AMPH AMZ2 ANAPC13 ANAPC5 ANGEL2 ANGPTL2 ANKRD36 ANO10 ANO2 ANP32A ANP32B ANTXR1 ANXA5 ANXA7 AP2A2 AP3D1 AP4S1 AP5Z1 APIP APLP2 APMAP APOO APPL1 APRT AQP3 AQP5 AQP7 ARAP2 ARC ARF1 ARFIP1 ARFIP2 ARHGAP1 ARHGAP12 ARHGAP19 ARHGAP22 ARHGAP24 ARHGAP29 ARHGAP35 ARHGAP44 ARHGDIG ARHGEF11 ARHGEF15 ARHGEF2 ARHGEF3 ARHGEF7 ARID4A ARIH1 ARL15 ARL2 ARL4C ARMC8 ARMCX6 ARPC1B ARPC5L ARPP19 ARRB2 ASB8 ASCC1 ASCC3 ASH2L ASIC2 ASL ASMTL ASNS ASNSD1 ASPM ASPN ASS1 ASXL2 ATAD5 ATF1 ATF3 ATF4 ATG14 ATG3 ATG5 ATIC ATMIN ATOSB ATP13A2 ATP13A3 ATP1A1 ATP1B1 ATP1B3 ATP2B3 ATP5F1A ATP5F1D ATP5MC1 ATP5MC2 ATP5MC3 ATP5MF ATP5PO ATP6AP1 ATP6V0E1 ATP6V0E2 ATP6V1D ATP6V1G1 ATP9A ATPAF2 ATRN ATXN2L AUH AUNIP AURKA AVPR1A AZI2 B2M B4GALNT1 BAALC BAAT BAG3 BAG6 BASP1 BAZ1A BBS10 BCAM BCAP29 BCAP31 BCAS3 BCL2L11 BCL2L13 BCL3 BCL9 BCLAF1 BCOR BCR BCS1L BEAN1 BECN1 BEND5 BET1L BFAR BHLHE40 BIRC5 BLCAP BLNK BLVRA BLVRB BMERB1 BMP2 BMP2K BMPR1A BNC1 BNC2 BNIP3 BNIP3L BOP1 BRAP BRCA1 BRD3 BRD9 BRF2 BRPF1 BRSK2 BST2 BTAF1 BTBD1 BTG2 BUB1 BUB1B BUB3 BUD23 BUD31 BZW1 C11orf24 C1D C1QBP C1orf116 C1orf159 C21orf91 C2CD5 C5orf15 C6 C6orf62 CA14 CA6 CABIN1 CABYR CACNA1D CACNA1G CACNB2 CACNG2 CALM3 CAMKV CAMSAP2 CANT1 CAP1 CAP2 CAPN11 CAPNS1 CAPZA2 CAPZB CARD9 CARM1 CASK CASP1 CASP10 CASP3 CASP5 CASP7 CASP9 CASQ1 CASS4 CAT CAV1 CBFA2T3 CBFB CBLB CBLC CBLN1 CBR4 CBX3 CBX5 CBX7 CCDC121 CCDC134 CCDC59 CCDC69 CCDC81 CCDC86 CCDC92 CCDC93 CCHCR1 CCIN CCL11 CCN2 CCNA2 CCNB1 CCNB2 CCND1 CCND3 CCNE1 CCNG1 CCNG2 CCR4 CCRL2 CCT2 CCT3 CCT4 CCT5 CCT7 CD151 CD160 CD163 CD200 CD28 CD300A CD300C CD320 CD4 CD58 CD68 CD81 CD8A CDA CDC123 CDC14A CDC14B CDC25A CDC25B CDC42 CDCA3 CDCA4 CDCA8 CDH10 CDH11 CDH18 CDH8 CDH9 CDIPT CDK1 CDK19 CDK2 CDK2AP2 CDK5RAP2 CDK6 CDK7 CDT1 CEACAM6 CENPA CENPF CENPM CENPT CEP164 CEP290 CEP295 CEP55 CEP57 CEP63 CEP68 CES2 CETN2 CETN3 CFAP74 CH25H CHAF1B CHCHD2 CHD1 CHD1L CHD5 CHEK2 CHERP CHIC2 CHKB CHMP1B CHMP2A CHPF2 CHPT1 CHST10 CHST12 CHST2 CHUK CIAPIN1 CIDEC CILP CIRBP CIZ1 CKAP5 CKS2 CLBA1 CLCF1 CLCN6 CLDN1 CLDN5 CLEC10A CLEC2B CLEC2D CLGN CLIC3 CLIC4 CLIP4 CLNS1A CLPB CLPP CLSTN1 CLTC CMAS CMKLR1 CMPK1 CMTM6 CNIH1 CNIH3 CNKSR1 CNN3 CNOT3 CNOT7 CNOT9 CNR2 CNTN2 CNTNAP2 COASY COG2 COG4 COL4A2 COL4A5 COL5A3 COL6A2 COL8A2 COL9A2 COLGALT1 COLGALT2 COLQ COMMD3 COMMD4 COPB2 COPG1 COPS2 COPS7B COPZ1 COPZ2 COQ2 COQ3 COQ7 COQ8A COQ9 CORIN CORO1C CORO2A CORT COTL1 COX10 COX15 COX16 COX5A COX6A1 COX6C COX8A COXFA4L2 CP CPA4 CPEB3 CPED1 CPNE1 CPNE3 CPNE7 CPSF6 CPT2 CRABP2 CRCP CREB1 CREB3L1 CREBBP CRISPLD2 CRTAM CRY1 CRYM CRYZL1 CSE1L CSF2 CSF2RA CSF3 CSK CSNK1A1 CSNK1G2 CSNK2A2 CSPG4 CSRP1 CST3 CST6 CSTF1 CSTF2 CTAGE9 CTBS CTIF CTNNA2 CTNND1 CTNS CTR9 CTRL CTSK CTSL CUL2 CUL3 CUL7 CUTC CXCL10 CXCR4 CXXC1 CXXC4 CYB5R3 CYCS CYFIP2 CYP27B1 CYP2C18 CYP4B1 CYREN CYTIP CZIB DAAM2 DAG1 DAPK3 DARS1 DARS2 DAXX DBF4 DBR1 DCAF15 DCAF17 DCAF6 DCBLD2 DCK DCLK2 DCLRE1C DCPS DCXR DDA1 DDAH1 DDB2 DDHD2 DDIT3 DDIT4 DDRGK1 DDT DDX10 DDX11 DDX18 DDX24 DDX39A DDX47 DDX50 DDX54 DEF6 DEFB1 DENND1B DENND4A DENND4B DENR DERL1 DESI1 DFFA DFFB DGCR8 DGKI DHCR24 DHPS DHRS12 DHRS7 DHTKD1 DHX15 DIAPH2 DIMT1 DIP2A DIPK1A DKC1 DKK2 DKK3 DLD DLG2 DLG3 DLGAP5 DLST DMAC2L DMD DMXL1 DNA2 DNAAF11 DNAAF2 DNAI4 DNAJB4 DNAJC11 DNAJC2 DNAJC28 DNAJC6 DNAJC9 DNALI1 DNM3 DOC2A DOCK10 DOCK3 DOK3 DPEP1 DPM3 DPYSL2 DPYSL3 DST DSTYK DTL DTYMK DUS1L DUSP10 DUSP11 DUSP14 DUSP4 DVL1 DYM DYNC2I1 DYNC2LI1 DYNLRB1 DYNLT1 DYNLT3 DYRK4 DZANK1 E2F1 E2F4 E2F5 EBNA1BP2 ECHDC1 ECI1 ECM2 ECT2 EDN1 EED EEF1D EEF1E1 EEF2 EFHD1 EFHD2 EFNB1 EFNB2 EGFL6 EGFL7 EGLN1 EGLN3 EGR3 EGR4 EHD1 EHD2 EHMT1 EIF1 EIF2AK1 EIF2B4 EIF2S1 EIF2S2 EIF3B EIF3E EIF3G EIF3K EIF4A1 EIF4B EIF4EBP1 EIF4G2 EIF5 ELK3 ELL ELOB ELOC ELOVL1 EMC1 EMC8 EMD EML2 ENDOG ENO1 ENOSF1 ENTR1 EPB41L2 EPB41L4A EPHA1 EPHB1 EPN3 EPRS1 ERAL1 ERAP1 ERBB2 ERBB4 ERG28 ERH ERLIN1 ERN1 ETHE1 ETNK1 ETS1 ETV6 ETV7 EXOSC4 EXOSC9 EXT1 EXTL1 EYA3 EZH1 EZH2 F2R FABP5 FAM162A FAM216A FAM53B FANCG FANCL FASN FASTKD4 FAU FBL FBLN2 FBP1 FBXO21 FBXO22 FBXO28 FBXO40 FBXO42 FBXO46 FBXO7 FDFT1 FEM1B FEN1 FEZ2 FFAR3 FGD2 FGD6 FGFR1 FGL2 FH FHL1 FHL2 FHL3 FIBP FICD FIS1 FKBP10 FKBP14 FKBP1A FKBP2 FKBP3 FLCN FLNA FLOT1 FLOT2 FLT1 FLVCR2 FMO2 FMOD FN3KRP FOSL1 FOXA1 FOXC2 FOXJ3 FOXL2 FOXM1 FOXO4 FOXRED2 FPGS FPR1 FRY FTL FTO FTSJ3 FUBP1 FUT1 FUT6 FXN FXR2 FXYD6 FZD1 G3BP2 G6PD GAA GAB2 GABBR1 GABPA GABRA3 GAGE1 GAL3ST4 GALE GALNT11 GALNT14 GAN GAR1 GAS6 GATD3 GBP2 GBX2 GCDH GCKR GCLM GCN1 GDAP1 GDE1 GDF15 GDI2 GDPD2 GDPD3 GDPD5 GEMIN6 GET1 GFPT1 GGCX GIT2 GJA1 GJA4 GJA5 GJC1 GJC2 GLDC GLI3 GLMN GLOD4 GLRX GLRX3 GLUD1 GM2A GMCL1 GMEB2 GMFB GMFG GNA11 GNA13 GNAI2 GNAI3 GNAL GNAZ GNB2 GNE GNG12 GOLGA3 GOLGA8A GOLPH3 GOLT1B GON4L GOSR1 GOT1 GPALPP1 GPATCH1 GPATCH2L GPC5 GPHN GPM6B GPN3 GPR135 GPR153 GPR157 GPR22 GPR4 GPR63 GPR65 GPRC5B GPS1 GPX4 GRAP GREM1 GRIA3 GRK4 GRM5 GRN GRPEL1 GSAP GSDME GSK3A GSTA3 GSTM3 GSTM4 GSTP1 GTF2A2 GTF2E1 GTF2E2 GTF2H1 GTF2H5 GTF3C2 GTF3C5 GTPBP1 GTPBP2 GTPBP4 GTPBP8 H2BC21 H2BC9 H3-3B HACD2 HAPLN1 HARS2 HAT1 HAUS4 HAX1 HBP1 HCLS1 HCN2 HDAC1 HDAC3 HDAC6 HEBP2 HERC4 HES2 HGH1 HIBCH HIGD2A HIRIP3 HIVEP1 HK1 HK3 HLA-B HLA-DQA1 HLX HMCES HMG20B HMGA1 HMGCR HMGCS1 HMGN2 HMGN3 HMGN5 HMMR HNRNPA1 HNRNPA2B1 HNRNPC HNRNPD HNRNPF HNRNPK HNRNPM HNRNPR HOOK2 HOXA1 HPCAL4 HPF1 HPSE2 HS1BP3 HSBP1 HSD17B12 HSD17B8 HSDL2 HSP90AB1 HSPA14 HSPA1A HSPA4L HSPD1 HSPE1 HSPH1 HTATSF1 HYAL2 HYI IBTK ICE1 ICOSLG ID4 IDH3G IDI1 IDS IDUA IFFO1 IFNAR1 IFNGR2 IFT57 IGF1R IGFBP3 IGFBP4 IK IL18RAP IL1A IL1R1 IL1R2 IL36R IL6ST ILK ILKAP IMPDH2 INA INPP5E INSIG2 INTS9 IPO13 IPO7 IQSEC3 IRAK1 IRAK3 IRS2 ISCU ISOC1 ISOC2 ITGA5 ITGB1BP1 ITGB3BP ITGB5 ITPKC ITPR2 ITPR3 JADE1 JADE2 JAK1 JHY JMJD6 JPH2 JPT1 JUN KALRN KANK1 KAT8 KATNA1 KATNIP KAZN KBTBD4 KCNA1 KCNC1 KCNH2 KCNH6 KCNJ10 KCNJ16 KCNJ3 KCNJ6 KCNJ9 KCNK5 KCNMB1 KCNQ2 KCTD13 KCTD15 KDELR2 KDM2A KDM3B KDM4C KDM5B KDM5C KDM6B KDM8 KEAP1 KERA KHDRBS2 KIAA0930 KIF13B KIF14 KIF15 KIF16B KIF18B KIF22 KIF2C KIF4A KIF5A KIF5B KIFC3 KIRREL1 KLF7 KLHDC4 KLHL25 KLK1 KLK11 KLRD1 KMT5B KNL1 KPNA2 KPNA5 KRCC1 KRR1 KRT14 KRT37 KRT6B KRT7 KRT75 KRT8 KTN1 LAMB2 LAMP1 LAMTOR3 LANCL1 LAPTM5 LARP1 LAT2 LBR LDAF1 LEPROTL1 LETMD1 LGALS1 LGALS3BP LGALS4 LGALS8 LGMN LHFPL6 LIFR LIG1 LILRB1 LIMK1 LIMS1 LIMS2 LIN7C LMNB1 LMO1 LONP1 LOXL1 LPAR6 LPCAT1 LRBA LRCH4 LRFN3 LRIF1 LRIG2 LRP1 LRP10 LRP3 LRPAP1 LRRC23 LRRC32 LRRC36 LRRC59 LRRN2 LSM1 LSM2 LSM3 LSM4 LSM5 LSS LTBP3 LUC7L3 LY6G5C LY6H LY75 LY9 LYPD3 LYPLA1 LYRM1 LZTR1 LZTS1 MACF1 MACIR MACROH2A2 MADCAM1 MAG MAGEH1 MAGOH MAGT1 MAK16 MALT1 MAN1A1 MAN2B1 MANF MAP3K11 MAP3K2 MAP3K4 MAP3K5 MAP3K7 MAP4K2 MAP4K4 MAPK11 MAPK1IP1L MAPK6 MAPKAP1 MAPKBP1 MAPRE3 MARCKSL1 MARK2 MAST1 MAT2A MATK MBD4 MBNL1 MCC MCF2L MCM10 MCM2 MCM3 MCM3AP MCM4 MCM5 MCM6 MCOLN3 MCPH1 MCRS1 MCTP1 MDC1 MDH1 ME1 MECOM MECP2 MED12 MED13L MED17 MED23 MED6 MED9 MEF2A MELK MEOX2 MEST METAP2 MFAP3 MFAP5 MFNG MFSD6 MGST2 MID2 MIF MINK1 MKKS MKLN1 MKRN2 MLEC MLF1 MLH1 MLLT11 MLLT3 MLST8 MLXIP MMP12 MMP2 MMP27 MMS19 MN1 MNAT1 MOB1A MOB3B MOCOS MOCS1 MPG MPPED1 MR1 MRAS MRPL12 MRPL17 MRPL20 MRPL23 MRPL24 MRPL40 MRPL48 MRPL49 MRPL58 MRPS12 MRPS16 MRPS2 MRPS31 MRPS7 MS4A4A MS4A6A MSL1 MSMO1 MSN MSR1 MSRB2 MST1 MT1M MTA1 MTAP MTCL2 MTERF3 MTFR1 MTHFD2 MTMR4 MTREX MTUS1 MXI1 MXRA8 MYBL1 MYBPH MYCBP MYH7B MYL12B MYL9 MYO1B MYO1F MYOC MYOM1 MYOZ1 MYOZ3 N4BP1 NAA15 NAA50 NAAA NACA NALF1 NALF2 NAMPT NAP1L1 NAPA NAPG NARF NARS2 NCAPG NCK2 NCOA3 NCOA6 NCS1 NCSTN NDC1 NDOR1 NDRG3 NDUFA1 NDUFA3 NDUFA9 NDUFB1 NDUFB3 NDUFB8 NDUFC1 NDUFS2 NDUFS3 NDUFS7 NDUFV1 NECAB2 NEFH NEK1 NELFA NELFB NEMF NENF NEO1 NES NET1 NEU3 NEURL1 NF2 NFE2L1 NFKBIA NFU1 NFYB NGFR NHP2 NIPAL2 NIPSNAP2 NISCH NIT1 NIT2 NKAPD1 NKRF NKX3-1 NLE1 NLGN3 NLRP1 NMD3 NME3 NME7 NNT NOAZFP NOC3L NOCT NOL11 NOL8 NOLC1 NOP16 NOP56 NOSIP NOTCH4 NOVA1 NOVA2 NOX4 NPC1 NPEPL1 NPM1 NPTX2 NPY NQO1 NR2F2 NR2F6 NRF1 NRIP3 NRL NRSN2 NRXN1 NSD2 NSD3 NSDHL NSL1 NT5DC2 NTHL1 NUBP2 NUBPL NUCKS1 NUDC NUDCD3 NUDT1 NUMB NUP107 NUP155 NUP188 NUP205 NUP37 NUP42 NUP58 NUP62 NUP85 NUP88 NUP93 NXPE3 NXPH3 NXT1 OCRL OGDHL OLR1 OMD OMG OPLAH OR12D2 ORC2 ORC3 ORC6 OSBPL10 OSBPL8 OSBPL9 OSGIN2 OXA1L OXLD1 P2RY14 P3H2 PABPC1 PACRG PAFAH1B3 PAK3 PAK4 PAK5 PALB2 PAM PAPSS2 PARN PARP1 PARP11 PARP2 PARP4 PARPBP PARVB PATJ PAX6 PAXIP1 PBXIP1 PCBD1 PCBP4 PCDH17 PCDH7 PCDHB6 PCGF2 PCID2 PCLAF PCMT1 PCNA PCNT PCOLCE2 PCSK1N PCYOX1L PCYT1B PDE1A PDE6B PDE9A PDGFB PDGFRA PDGFRB PDHA1 PDK3 PDLIM5 PDPN PDPR PDS5A PDS5B PDSS1 PDSS2 PDZD7 PEA15 PEBP1 PECR PEMT PEX16 PEX26 PEX3 PEX5L PFAS PFDN1 PFKL PGAM1 PGAP1 PGAP3 PGK1 PGP PHB1 PHB2 PHC3 PHF10 PHF20L1 PHGDH PHKG1 PHLDA1 PHLPP1 PHTF2 PIAS2 PIAS3 PIBF1 PIGH PIGL PIK3C2B PIK3CA PIK3R4 PIM2 PITRM1 PKIA PKN1 PKNOX2 PLA1A PLAA PLAAT4 PLCB3 PLCB4 PLCE1 PLCH2 PLEKHA4 PLEKHA5 PLEKHG3 PLEKHM1 PLEKHO2 PLIN1 PLLP PLOD3 PLPP1 PLPP2 PLPPR1 PLS3 PMEPA1 PMPCB PMS1 PNMA2 PNOC PNP PNPO PODXL2 POGLUT1 POLA2 POLB POLD1 POLD4 POLDIP2 POLE POLI POLR1E POLR2G POLR2H POLR2I POLR2L POLR3D POLR3K POP4 POP5 POP7 POU3F1 POU3F3 PPA1 PPA2 PPARA PPARD PPFIA2 PPFIBP2 PPIE PPIF PPIH PPL PPM1B PPM1E PPM1H PPOX PPP1CC PPP1R10 PPP1R13L PPP1R16B PPP1R17 PPP1R26 PPP1R37 PPP1R8 PPP2R2A PPP2R3C PPP2R5A PPP2R5B PPP2R5E PPP4R2 PPP6R3 PPRC1 PRAMEF10 PRC1 PRDM1 PRDM2 PRDX1 PRDX4 PRICKLE3 PRIM1 PRKACA PRKAG1 PRKCD PRKCSH PRKG1 PRMT1 PRMT5 PRMT7 PRPS2 PRPSAP1 PRR14 PRR36 PRR7 PRRG4 PRSS16 PRSS22 PRSS23 PRSS8 PRUNE2 PRX PSIP1 PSMA3 PSMA4 PSMA5 PSMA7 PSMB10 PSMB3 PSMB4 PSMB5 PSMC2 PSMD11 PSMD12 PSMD9 PSME1 PSME2 PSME3 PSME4 PSMG1 PSMG2 PTBP1 PTCD3 PTCH2 PTDSS1 PTGES PTGES2 PTGES3 PTK6 PTMA PTOV1 PTP4A3 PTPN11 PTPN12 PTPN14 PTPN2 PTPN3 PTPRK PTPRM PTPRN PTPRO PTS PTTG1 PTX3 PUF60 PURA PUS1 PUS7 PWP1 PXN PYCARD PYCR1 PYGB QDPR RAB11B RAB11FIP5 RAB14 RAB15 RAB1B RAB29 RAB35 RAB3D RAB5IF RAB6B RAB7A RABAC1 RAC1 RACGAP1 RAD17 RAD50 RAD51B RAD54L2 RAE1 RAI2 RALGAPA1 RALY RANBP10 RANBP17 RANGAP1 RAP1GDS1 RAPGEF3 RAPGEF5 RAPSN RARRES2 RASAL2 RASL12 RASSF7 RASSF8 RBBP4 RBM10 RBM19 RBM22 RBM23 RBM28 RBM41 RBM42 RBM8A RBMS3 RBMX RBX1 RCAN2 RCC1L RCN1 RCOR1 RDH14 RDH5 RECQL4 REEP4 REL REM1 RERGL RETREG3 RFC2 RFC3 RFC4 RFC5 RFK RFTN1 RFX2 RFX3 RGCC RGP1 RGS13 RGS14 RGS4 RHOA RHOC RHOT1 RHOT2 RIC3 RIDA RIMBP2 RIOX2 RIPK1 RIPK2 RLIG1 RNASE1 RNASE6 RNASEH2A RNASEL RND2 RNF111 RNF125 RNF138 RNF216 RNF4 RNH1 RNMT RNPS1 RO60 ROBO3 ROGDI ROR1 RPA1 RPAP2 RPAP3 RPIA RPL10 RPL13A RPL15 RPL17 RPL19 RPL22 RPL23A RPL24 RPL27 RPL27A RPL3 RPL30 RPL31 RPL32 RPL35 RPL36 RPL37 RPL37A RPL38 RPL5 RPL7A RPLP0 RPLP1 RPLP2 RPN1 RPS14 RPS15A RPS19 RPS2 RPS20 RPS23 RPS24 RPS29 RPS3 RPS3A RPS4Y1 RPS6 RPS6KA1 RPS6KA3 RPS6KA6 RPS8 RRAGA RRAGD RRN3 RRP1B RRP7A RSRC2 RTL8C RTN2 RTN3 RTRAF RUBCN RUSC2 RUVBL1 RWDD1 RXRG RXYLT1 RYR2 S100A10 S100A12 S100A13 S100A2 S100A4 S100A5 S100A6 S100A8 S100P SACK1E SACM1L SACS SAFB SAMD4A SAMM50 SAP18 SAR1A SAR1B SAT1 SAV1 SAYSD1 SBF1 SCAMP3 SCARF1 SCEL SCGB1D2 SCN2B SCN3B SCN8A SCNM1 SCNN1B SCNN1D SCO2 SCP2 SCRN3 SDC1 SDC3 SDF2 SDF2L1 SDHB SDS SEC11A SEC13 SEC16A SEC23IP SEC31B SEC61A1 SEC61B SEC61G SECISBP2L SEH1L SELENOP SEMA6B SEMA6C SERF2 SERPINA7 SERPINB7 SERTAD3 SET SF3B3 SF3B5 SFPQ SGCA SGCB SH3BP5 SHB SHCBP1 SHLD2 SHMT2 SHOC2 SHROOM2 SIGLEC9 SIGMAR1 SIRT4 SIT1 SIVA1 SKIC8 SKP2 SLA SLBP SLC12A5 SLC12A6 SLC12A8 SLC13A3 SLC15A2 SLC15A3 SLC16A3 SLC17A5 SLC17A9 SLC19A2 SLC1A1 SLC1A4 SLC1A6 SLC22A5 SLC24A2 SLC25A11 SLC25A14 SLC25A17 SLC25A32 SLC25A5 SLC25A6 SLC2A11 SLC35A1 SLC35A2 SLC35B1 SLC35F2 SLC37A4 SLC38A1 SLC38A10 SLC38A6 SLC44A1 SLC6A12 SLC6A15 SLC6A8 SLC7A1 SLC7A4 SLC7A5 SLC9A2 SLIRP SLK SMAD1 SMARCA4 SMARCC2 SMARCD1 SMARCE1 SMC5 SMC6 SMG1 SMG5 SMO SMPD1 SMTN SMU1 SMUG1 SMYD2 SNAP23 SNAPC1 SNAPC2 SNAPC4 SNCA SNF8 SNRNP25 SNRPB SNRPD1 SNRPD2 SNRPE SNUPN SNX10 SNX6 SOAT1 SOD1 SORBS3 SOS1 SOX3 SOX4 SP140 SP140L SP3 SPAG16 SPAG9 SPATA20 SPATA7 SPATS2L SPCS1 SPDEF SPDL1 SPEG SPG7 SPI1 SPINT1 SPOCK3 SPP1 SPR SPRYD7 SPTBN5 SPTLC1 SQLE SQSTM1 SRF SRGAP3 SRM SRP72 SRPRB SRRT SRSF1 SRSF3 SRSF5 SRSF6 SRSF7 SS18L2 SSB SSH1 SSNA1 SSR1 SSR2 SSRP1 SSX7 STAG1 STAG3 STAMBP STARD5 STAT6 STK24 STK25 STK38L STMN4 STOM STON1 STRAP STUM STX1A STX4 STXBP1 STXBP2 STXBP5L STYK1 SUB1 SUCLG1 SUGCT SULF1 SULT1B1 SULT2B1 SULT4A1 SUMO1 SUN2 SUOX SUPT16H SUPT20H SUPT6H SUSD4 SUSD5 SUV39H2 SYNCRIP SYNGR2 SYNJ2BP SYP SYPL1 SYT17 TAB2 TAC1 TAC3 TACC3 TADA3 TAF1 TAF10 TAGLN TAGLN3 TARBP2 TARS2 TAS2R16 TBC1D10B TBC1D17 TBC1D5 TBCB TBL2 TBX5 TBX6 TBXAS1 TCEA2 TCEAL2 TCEAL4 TCERG1 TCF21 TCIRG1 TCN1 TCOF1 TCP11L1 TCTN3 TDG TDP1 TDP2 TEAD1 TEAD4 TECR TEDC2 TEF TEK TEKT2 TENM4 TENT4A TEP1 TES TET3 TEX10 TEX261 TFAP2A TFDP1 TFF3 TFR2 TGFB1I1 TGFB2 TGIF2 THAP1 THAP11 THOC1 THOC5 THOC7 THRA THYN1 TIAL1 TIMM10 TIMM17A TIMM17B TIMM8A TIMM8B TIMM9 TIMP1 TIMP2 TINF2 TIPIN TIPRL TK1 TLE1 TLL2 TM2D3 TM4SF1 TM6SF1 TM9SF2 TMC5 TMCC2 TMCO1 TMED1 TMED10 TMED3 TMEM106C TMEM109 TMEM120B TMEM127 TMEM131L TMEM14B TMEM151B TMEM177 TMEM184B TMEM204 TMEM242 TMEM248 TMEM254 TMEM258 TMEM38B TMEM53 TMEM8B TMOD1 TMOD2 TMUB2 TMX1 TNC TNFRSF11B TNFRSF12A TNFRSF17 TNFRSF21 TNFRSF4 TNKS TNMD TNNI3 TNNT3 TNPO1 TNRC6B TNS1 TNS4 TOB2 TOMM20 TOMM34 TOMM70 TOP1 TOP2A TOP2B TOPBP1 TOR1A TOX TOX3 TP73 TPGS2 TPI1 TPK1 TPM1 TPRKB TPSAB1 TPX2 TRA2A TRA2B TRABD TRAF3 TRAF3IP2 TRAK2 TRAP1 TRAPPC13 TRAPPC2L TRAPPC3 TREM2 TREX2 TRIAP1 TRIM13 TRIM15 TRIM28 TRIM29 TRIM31 TRIM44 TRIP10 TRIP13 TRIT1 TRMU TRPC1 TSC22D2 TSKS TSLIG3A TSN TSNAX TSPAN1 TSPAN14 TSPAN32 TSPAN4 TSPYL1 TSR1 TTC17 TTC22 TTC38 TTC4 TTK TTLL5 TTLL7 TUBA1A TUBA1B TUBA4A TUBB TUBB4A TUBB4B TUBG1 TUFM TWF2 TXLNA TXN TXNIP TXNL4A TXNRD1 TYK2 TYMP TYMS TYRO3 TYW1 U2AF1 U2AF2 UAP1 UBA5 UBA52 UBAP1 UBAP2L UBE2C UBE2E1 UBE2J1 UBE2K UBE2L6 UBE2N UBE2Q1 UBE2S UBE2Z UBE3A UBE3C UBL3 UBL4A UBR5 UBTD1 UBXN7 UCN UGDH UGGT1 UGGT2 ULK2 UMPS UNC119B UNC13A UNC45A UPF3B UPK1A UQCR10 UQCRC1 UQCRC2 UQCRFS1 UQCRQ URGCP UROS USB1 USE1 USO1 USP1 USP11 USP13 USP14 USP20 USP21 USP22 USP25 USP3 USP32 USP39 USP48 USP49 USP5 USP7 USP8 UTP18 UTP20 UTP25 UXT VAC14 VAMP5 VAPA VAPB VAV1 VBP1 VCPKMT VDAC2 VDAC3 VDR VEGFA VGLL3 VGLL4 VILL VIPAS39 VPS13B VPS33A VPS37C VPS4A VPS4B VPS52 VPS53 VPS72 VPS8 VRK1 WASF1 WASF3 WASHC4 WASHC5 WDR1 WDR12 WDR19 WDR37 WDR41 WDR6 WDR77 WDTC1 WHR1 WIPF2 WRN WWC3 XDH XPNPEP3 XPO1 XPO4 XPO6 XPOT XYLT1 YARS1 YARS2 YBX3 YKT6 YLPM1 YME1L1 YPEL1 YTHDC2 YTHDF2 YTHDF3 YWHAE YWHAQ YWHAZ ZBP1 ZBTB16 ZBTB33 ZBTB40 ZBTB5 ZBTB7B ZC2HC1C ZC3H11A ZC3H7B ZEB1 ZFAND1 ZFHX2 ZFP2 ZFP36L1 ZFP37 ZFP64 ZFYVE21 ZFYVE26 ZKSCAN1 ZKSCAN3 ZKSCAN7 ZKSCAN8 ZMAT4 ZMIZ2 ZMYM2 ZMYM5 ZNF10 ZNF106 ZNF132 ZNF133 ZNF146 ZNF154 ZNF165 ZNF174 ZNF184 ZNF197 ZNF217 ZNF222 ZNF234 ZNF235 ZNF268 ZNF318 ZNF324 ZNF331 ZNF337 ZNF34 ZNF350 ZNF415 ZNF419 ZNF442 ZNF444 ZNF500 ZNF506 ZNF510 ZNF518A ZNF557 ZNF593 ZNF606 ZNF609 ZNF638 ZNF652 ZNF654 ZNF667 ZNF672 ZNF706 ZNF74 ZNF750 ZNF75D ZNF768 ZNF79 ZNF83 ZNHIT1 ZNHIT6 ZSCAN18 ZSCAN32 ZSCAN5A ZWINT ZYX
